Paper: PMC10362028
Gene lists read by software from the paper's tables and supplementary files (Rummagene). Names were converted to human gene symbols, whatever the organism studied; row order is not kept.

Column: 42003_2023_5120_MOESM4_ESM.xlsx-Monocyte-gene
Caption: comparing malignant cell states with their normal counterparts (Supplementary Fig. 6 and Supplementary Data **1**)  Supplementary Data 1
Genes (634): FOS YES1 KYNU GSN CUX2 CHST6 CD200R1L FAM124A DIS3L2 TRIT1 FAM20C CST3 HK2 ABL2 CTNNA1 TPST1 MBTPS1 SRGN CCDC148 URB1 SPSB1 MTA3 IL22RA2 TMEM154 ATPAF2 ELL CLMN ENTPD7 SIPA1L1 TEX2 ARID5B NUS1 RBL2 ARHGEF10L DNAAF9 RAB27B CMYA5 INTS10 HIPK1 RPS6KL1 CTLA4 LRP1 MGLL CDA TNFAIP6 DOCK5 SLC35D4 ELL2 MYRIP MBNL2 FIG4 TMTC2 UBE2E1 MPEG1 SPECC1 TMEM45B FLRT2 AHR FOXK1 JAZF1 MECP2 DPYS NACC2 CD72 KLF13 BCAT1 APOBEC3A DSCAML1 ST3GAL6 PRUNE2 LRRFIP1 CNIH3 QSOX1 CRISPLD2 TSPAN14 TRPS1 TOM1L2 NAMPT NEDD9 HSD17B12 CSRNP1 CARS1 FBXW11 SNX1 RHEB KCNK13 TPCN1 GNS RFTN1 NLRP12 THADA UBE2E2 NFYC METTL9 ESR1 METTL16 BAZ2B TMBIM6 SLC9A1 SNX30 TBCA TUBGCP2 NREP PRDM1 RIN2 SULT1B1 SLAMF9 ABCC3 MNDA IFT54 ACTN1 XRCC4 RUNX2 GJB6 SOAT1 TMEM150B PEF1 MYOF ZBTB16 OXR1 TAF1 NRXN2 ACIN1 EPS8 MAFB NLN RAPGEF1 STON2 NCEH1 DOCK9 IGFBP7 CLINT1 NEK4 KCNN4 PEX14 WDFY1 QKI APOL3 LETMD1 TRIM9 SLC24A4 CXCR4 CRY2 PPIF HPSE DOCK10 GFPT1 SUGT1 CTSB WDR25 RREB1 VAT1L AP4S1 CHST15 CRACR2A ST3GAL3 EGF CRIM1 TNFAIP2 SPAST VAV2 DSE KIF13B RILPL2 FMN1 FLT1 STK32B IL15RA WWTR1 NRG4 GATAD2A RFX8 MRTFA EPHB2 ATP8B1 IL3RA GINS3 MARCKS FAM81A ARHGEF28 WDR70 IGHMBP2 PTPRA DIPK2A PDE8B ATF7IP2 DTNBP1 TANK TNIK AKNA KCNA2 SHKBP1 CASQ2 DHTKD1 CRTAM SCIN TTC21B PFKFB4 IFNGR2 COX7A2L MAP2K5 BCL2A1 NDUFAF6 ENSA COG3 ITPK1 CDK13 SLC9A8 RAB39A ATP2C2 GPR88 NID1 CDK5RAP2 METTL6 INVS PHC2 TNFSF8 OCSTAMP SLC16A10 FNIP2 SGK2 STPG1 SLX4IP BICD1 HNMT GNA13 MTR PCCA BACH2 ACBD6 TMC1 ABHD12 MR1 TAB2 SH3PXD2B ATP2B1 IGF2BP2 CEP70 CCND3 MXD1 C11orf42 SMIM20 RNH1 POU2AF1 PLIN2 PLCG2 LTBP2 GALNT14 CPA6 PSMA1 MMP20 STAG1 ATXN1 BSPRY ZCWPW2 ENPP2 NIPAL2 SMG5 NR3C1 CDC42EP3 TAOK3 IGF2R COL15A1 BASP1 MUC20 CYRIA EHD1 FAM135B NUAK2 PLB1 KLF4 DCDC2 TPP2 CACNA1D AP5B1 MSR1 PHACTR3 TSHZ3 ABCA6 DYNC1I1 MPZL1 PPFIA1 GRAMD2B CLEC17A VRK2 PARP10 MYO5C RBBP8 SNX10 HIVEP2 PHKA2 BNIP3L RAB31 TRMT6 WDR49 ADGRE3 GABRB1 AFAP1 ZEB2 CDK19 INO80 FSD1L MICU1 C2CD3 NIBAN1 GPC3 PCSK5 PIEZO2 MICAL2 MED1 NUP98 MBNL1 CMIP STAT6 PRKAG2 CD99L2 SCIMP CES3 HAL SLC8B1 STEAP2 HPS3 TEKT5 GLUD1 PIGU SH3RF2 ACSS2 SFXN5 UCK2 SLC25A24 IPO11 KCNJ15 SRI NMNAT3 CD200R1 ARHGAP17 AHNAK HOATZ RP1 BPI COL22A1 ADTRP SLC16A7 PCNX2 KCNC4 MEX3C TBC1D8 MTRR CCDC81 RUFY3 INPP4A AQP9 TRPV4 USP6NL MARCO CRACDL SRD5A1 NCAM1 ADAM19 SULF2 TNFAIP3 PKD2L1 KCNK10 RPS6KA1 SV2C INTS9 PPFIBP1 FGD4 ZNF365 MEI1 VIT PDE4DIP IL18 TET2 AOX1 NSMCE2 LPAR1 ANXA5 SYNPO2L XYLT1 FAM107B VWA8 PEPD EPSTI1 SRGAP1 ZFR ITGA1 PNPLA1 CHSY1 TOP2B CCDC122 KCNN3 CFAP92 KIAA0825 HIVEP1 KNSTRN MYO1G APP BCKDHB GCLC SRCAP AK2 PPM1L WAPL SPHK2 AXL EPN2 COL25A1 SPTBN1 SFMBT2 ERGIC1 ZNF81 TTC7B GRIN3A USP10 MBOAT1 ARHGAP10 NT5DC3 TYK2 HPGD TGFBR3 C10orf95 DRAM1 HDAC4 OSBPL8 GFOD1 ADCY2 CCR3 OTUD1 PLD3 AGPAT4 ATP10B PLEK FABP6 MAP3K3 HTR2A BCAR3 DPYSL3 SUSD6 STEAP1B UQCC1 CLUL1 BANP MAPK6 ST14 NCOA2 NCK2 FCAMR MAML2 IGSF10 PPFIBP2 KIAA0319L TBC1D16 YEATS2 XPO6 RAPGEF4 SREBF2 HRH2 ASCC2 ZNF438 UBE2J1 KIF16B SEMA4A TM4SF20 ENPEP RAB20 CD83 CAMKMT GPR141 IQSEC1 BLZF1 PRKCD CCDC93 CD93 SDC4 GLG1 ABCA1 FGGY SNAP91 GM2A TRPC5 DISC1 LGALS3 FAM110B SPIDR PTPRJ TXNDC11 TTLL4 TNFSF11 SYNJ2 KIAA1549 SMARCAL1 HK1 RAP1B LRRK2 TANC2 INSR TMEM45A ATAD2B PIWIL4 UBE2D1 PAG1 PIPOX GALNT18 GCH1 MAP3K2 TAF1B GRIP1 S100A12 CDKL3 TGFA ZNF736 UNC79 SLC2A5 TTC39C PPARG FAT2 ARHGAP31 ART3 TCF7L2 PMP22 PI4K2B GALNT15 ANXA6 SMC1A CD36 PLXDC2 MOGAT1 MSN PPP1R12B FAM174B CCDC77 CRADD CEP85L KLHL3 TVP23A MUSK ZCCHC4 ETS2 NUP85 OPRM1 HS3ST3B1 SMAD3 DPYSL2 DNAJC15 SDS BCL2 CAMP TGM2 PLA2G4A TLE4 ITGB5 ABTB2 COTL1 ATP11B HSPBAP1 DHX57 MRPL11 MAP3K5 SGMS2 OR4M2 RHBDD1 HTRA1 DENND3 SDK2 SDCCAG8 ARHGAP26 LYN EREG MERTK HELZ UPP2 MOB1B RBM47 MYO1F PDP1 RIPOR2 STX5 EXD1 PTK2B ZFHX3 PAPSS2 PTP4A2 BLM NADK USP48 MSRB3 SRGAP3 LYPD6B ALAS1 ATG7 HLX CD163 HHAT PDXK CCNJL BCL2L13 ST8SIA1 RNF145 NEDD4L TBC1D22A LHFPL2 ZNF689 INAVA LTBP1 EXT1 ALDH1A1 PDCD1LG2 VPS37A BORCS5 STT3B CELSR1 SLC7A8 RPSA2 MSH6 TFDP1 TMCC1 IGFBP5 ANXA2 NDUFB9 MCTP2 LYZ AR EEPD1 PPP6R3 CCDC180 RELCH TRIM25 ING4 SSR1 RPH3A PLA2G7 PADI2 VRK1

Column: 42003_2023_5120_MOESM4_ESM.xlsx-MEP-gene
Caption: comparing malignant cell states with their normal counterparts (Supplementary Fig. 6 and Supplementary Data **1**)  Supplementary Data 1
Genes (394): MAMDC2 PPP1R12B SSUH2 KLF9 CMIP TENT5C SND1 CDYL CEP63 TFDP2 HECTD4 MDN1 ANO2 FBN1 MFSD6 RXRA CBLN1 ZNF804A SEMA3C PCTP SLC7A11 QTMAN PRPF39 GAPVD1 COL27A1 SLC39A4 CFAP263 UCP3 ACSM3 CACNA1A DPCD DISP1 ZFP36L1 RAB3D AK4 PLA2G6 UBE2O ABLIM1 TRAK1 CA8 PLEKHA2 SYNRG MAPK14 FNBP1 ARMC8 ANXA3 TTC7B NBAS RAB27B TSPAN7 MBL2 TXNL4A ABCC4 MARCHF2 AQP10 RPS29 DESI2 IER5 MOV10L1 ZNF665 GSG1L APBA2 HTT STEAP3 PLIN2 PTH2R GNAQ COL4A2 TBL1X HNF4A PANK2 CABCOCO1 SEC14L1 PREX1 CAMK2D NPRL3 RERE TAL1 SLC7A5 STAU2 HROB FECH IQCF2 ZNF438 SPMIP2 SACK1D BTRC CBFA2T2 OSBPL6 TMEM219 MDGA1 RABGAP1 SCOC SMCO1 SCN10A SLC18A2 CCNG2 NID2 BRI3 HPGD PDE4DIP USP48 PIEZO2 LRRFIP2 SLC40A1 INKA2 CDC42BPA TMEM273 SFMBT2 LMO1 MAML3 OSBPL5 IFITM3 TRIO MRPS22 EVC2 FSIP1 MICAL2 WDR37 PCBP3 BORCS5 CCDC88A PLCL2 MTSS1 HDAC8 SLC16A7 MTCL1 TMEM72 CXADR RBM19 SPDYC PLAAT5 OPA1 LRSAM1 PLB1 CDH3 RYR1 CNNM2 CACNA1D ACACA KIF26A MARCHF3 TXNDC11 TIAM1 CRPPA PTGDR ABCA1 INSL6 BMERB1 CTIF CAP1 KCNC4 SORBS1 SLC44A1 PPP2R3A MYCN USP20 SLC2A9 TNIK SLC39A10 MCF2L2 ZNF503 PALM2AKAP2 FAIM2 CLCN6 IRAG1 EMID1 C21orf58 ARHGEF3 STON2 XYLT1 SIRT2 RHOBTB1 LONRF2 CHD6 SIK3 SMARCC1 CIC ERBIN TANC2 CKAP5 TSPAN8 ACYP2 ABTB2 TMEM87B PAX5 SLC39A11 CCDC33 GFRA2 ABCC3 IQSEC2 PDCD1LG2 EPHA4 SDK2 EDARADD EPB41L1 UPP2 ATP8B1 FGGY CDH9 PALLD SSBP3 STX3 SHCBP1 SMURF2 RB1CC1 IL17RE LBH IGF2R PLGRKT SLAMF1 PARVB ZFAND3 PRKCQ PRUNE2 SYNJ2 SGPP2 CTNNBL1 TNRC18 GPCPD1 FAH MTA3 SH3PXD2B BACE2 ARHGEF12 ADRA2A TMCC2 DOP1B ERI1 ST3GAL1 SH3PXD2A CLEC16A ADAMTS3 TJP2 KDM4C EFHC2 VPS53 VKORC1L1 UNC5B LIPC MITF ARSG RPL6 DLEU7 PTGR3 FZR1 CSF2RB IL9R TNRC6B DDX60 RIPOR3 ABCB10 C1S PHKB L2HGDH CNIH3 CDH22 RNF121 DOCK5 ARK2N CAMK2B LDLRAD3 AOPEP ELP6 MTFR1 ADAMTS14 ABCC1 ARB2A MFAP3L DNAJB8 DCAKD LYPD6B KSR1 HEPH FER1L6 SLC9A5 RAB33A DIP2B NINJ2 RALB TMEM38A TESC SUFU AVEN TEN1 ANK1 NUP50 RNF10 PSTPIP2 C1D ZBTB42 GSE1 LZTS1 CR1 TSHZ3 ZEB2 MIGA2 TCF4 TIMP3 EVI5 SWT1 FAM222B ANKRD27 ZMAT4 FBXO34 AGPAT4 LRIG1 KIFAP3 DGKH CFAP20DC PLXNC1 HPCAL1 ZBTB16 EEF2K INPP1 ESYT3 DEPDC5 SLC37A1 BPIFB3 POU3F1 PDGFRL KCNQ4 DTD1 ASRGL1 NTRK1 KCNN3 CDCP2 ANXA4 CD2 MEX3C C5AR2 GYPC TMEM51 ELOVL7 SPTBN2 KCND1 RPP25 KLHL3 CSF1 BICC1 C2orf66 ARHGAP42 AHDC1 BTAF1 XXYLT1 HHAT GON4L DSTYK GATB AJAP1 EIF2AK1 SERP2 PUM1 SERINC5 ANKRD55 ATP6V1H PRMT3 KRT6B TNKS ITGB5 HS6ST1 GRAP2 ARMH4 EXTL3 PBX1 RCOR1 IFT172 LRFN2 FMNL3 PKHD1 TTC27 PPCDC SETBP1 TACC1 HMGB1 RAB31 TMEM9B TRIM63 CLCNKB ZFPM1 MFSD12 EDEM2 ARHGAP5 CLK3 ADGRF4 CALB2 GALM ZNF423 TOP1 ARSD PROX2 PUM3 PKIG PI4KA

Column: 42003_2023_Article_5120.pdf-2-SLC25A37
Genes (6): CD82 AHSP STOM CA2 SLC4A1 TRIM58

Column: 42003_2023_Article_5120.pdf-3-Unnamed_3
Genes (27): HBM CLEC4A CCL5 S100A9 TMSB4X IFI16 MPO PRF1 CD8A IL32 TNFSF15 RPL14 IGFBP7 RUNX1 LILRB2 CD4 MGST1 GYPC RPS24 S100B ARPP21 RTN4 CSTA CYBA DCX TSC22D3 GZMA

Column: 42003_2023_Article_5120.pdf-3-Unnamed_4
Genes (20): EEF1D GPSM3 PLEK RPL22 SPINK2 MBNL1 ACTG1 LAPTM5 S100A8 MACF1 CD34 PRSS57 CD8B HOPX CD37 SOCS2 DNTT VPREB1 UBE2I SPN

Column: 42003_2023_5120_MOESM6_ESM.xlsx-Monocyte-gene
Caption: and 2101 DARs for monocyte-, HSPC-, MEP- and B-cell-like AML cells separately (Supplementary Data **3**)  Supplementary Data 3
Genes (18): TBC1D16 LY86 MICALL1 BCKDHB UBE2E1 WDR70 THSD7A PRKCZ CDH3 MMP20 PIK3R1 DHTKD1 MEGF10 EPS8 CSTPP1 CBFB ANO4 ITGA2

Column: 42003_2023_5120_MOESM6_ESM.xlsx-MEP-gene
Caption: and 2101 DARs for monocyte-, HSPC-, MEP- and B-cell-like AML cells separately (Supplementary Data **3**)  Supplementary Data 3
Genes (38): TGFBR2 ZMAT3 TNKS SIK3 KIF20A DOP1B TGFBRAP1 SETD2 EEF2K TXNDC11 NUP50 ABCC1 CRIM1 EDARADD PLEKHA2 ASCC2 NEDD9 PTPRE RAB11FIP1 CLEC16A CXCR4 STX3 ATXN7 SPMIP2 WASF2 LY86 SGPP2 SOX4 INSL6 EBF1 USP48 WIPF1 IL9R CSF2RB PDE11A KDM4C C21orf58 IER5

Column: 42003_2023_5120_MOESM6_ESM.xlsx-Bcell-gene
Caption: and 2101 DARs for monocyte-, HSPC-, MEP- and B-cell-like AML cells separately (Supplementary Data **3**)  Supplementary Data 3
Genes (203): PPP1R16B PRKCSH KIF16B LOXL1 SNTA1 RECQL5 BEGAIN NUMBL HS3ST3B1 SND1 PACS1 TASOR2 LPCAT1 RILPL2 HPS3 ADAMDEC1 DUSP22 ARHGEF10 CNR1 RGSL1 BACH2 DAP SPATA6 TBC1D9 IQSEC1 TLE1 EXT1 USP44 ZC3H12D SPINK4 DCHS2 ZFAT CARD11 APOBEC3H LBH RPA1 MEGF11 RFTN1 MED27 PMEPA1 ANXA6 LHPP ST6GAL1 SLC7A11 GCH1 SIPA1L3 GALNT16 QRSL1 KLHDC4 IGF2BP3 NSUN7 PLEKHA2 BFSP2 TBC1D12 CCR6 CHST10 SPMIP2 SNED1 CREM FLNB STEAP1B USP7 KCNN3 ZNF711 GNG7 MTCL2 CAPN13 TMPRSS13 ATP6V1E1 RGL1 SUSD6 ZNF365 SMARCB1 DBNL ETS1 NUP210 HERPUD1 TRAK1 ISCU INPP4A NIBAN3 ADD3 PASK TNFRSF13B LRIG1 RBM47 TIAM1 MED9 CHLSN POU2AF1 ARL4C TRERF1 FAM149A ANKRD33B RAB30 STARD3NL FCRL1 RRAS2 DHTKD1 CA5A TFPI IKBKB PTPRS HSPBP1 ADPRHL1 MYO1D COL2A1 C12orf75 XXYLT1 TM9SF2 NPLOC4 SYTL3 SLC2A1 ST8SIA4 ETV6 UTS2B LMTK2 TANK HIVEP2 TPRG1L MICAL3 DKK2 DTX1 KDM7A FCRLA MAP7D1 IPCEF1 TXNDC11 SMARCA4 RAPGEF1 TRIM8 SH3BP4 PLSCR2 CHPT1 CXCR5 FMO1 GZMB KLF12 EP400 BCL2L11 NR1H2 PSAP TPCN2 AMN REM2 GATAD2A RBM23 SP100 MARCKS GCN1 CHD9 CELF4 TENT5C FES HOOK1 TCF12 EZH1 ORAI2 E2F5 CARS2 LHFPL2 MGAT5 COL19A1 ADAM19 SEMA4B BLK ZNF90 ASAP2 CLN8 CHCHD6 NECTIN1 PRICKLE1 SHLD1 FHIP1A KLHL14 PPP2R3B ENTPD1 ARID3A GALNT12 TMEM184B PLCB4 RAPGEF2 DPF3 BANP IGSF6 DNASE1L3 SCARA5 PLEKHG1 SCMH1 MYBL2 TNRC6B SFRP5 SFMBT2 CHST3 UGT8 FCHO1 ZNF250 MYO7B ECE1 TRAF2 SCN9A TOX2 CDH3
